Paper: PMC8393357
Source: Rummagene, which extracts columns of genes from supplementary tables. Genes are given as human symbols even where the study used another organism, and not in the table's order.

Column: biomedicines-09-00980.nxml--Gene
Caption: samples were analyzed in duplicate. The primers used in this study are shown in **Table A1**  Base pair sequences of primers used in real-time PCR assaysNR3C1HSD11B218SIL6IL1BTNFBDKRB1 (B1R)BDKRB2 (B2R)VEGFAPlGFKDRsFLT1MMP2MMP9LEPLEPRCXCL12CXCR4TGFB1E-cadherin
Genes (14): VEGFA, MMP2, HSD11B2, KDR, CXCR4, TNF, CXCL12, IL6, LEP, LEPR, NR3C1, IL1B, TGFB1, MMP9
